Paper: PMC11443809 (part 1 of 3)
Source: Rummagene, which extracts columns of genes from supplementary tables. Genes are given as human symbols even where the study used another organism, and not in the table's order.

Column: 12967_2024_5663_MOESM3_ESM.pdf-0-Unnamed_0
Genes (62): A1BG ADAMTS15 ADM AMBP APCS ASGR1 BGLAP BPIFB2 C3 CD300A CD99L2 CDHR5 CEACAM8 CFB CFH CFI CHCHD10 CKB CLEC4D CLMP CNTN3 CPM CSF1 CST3 DDC EZR F9 FABP4 FAM20A FSTL3 FURIN GFRA1 GHR GUCA2A HGF IGFBP1 IGFBP2 IL18R1 IL1RN INHBC ITGA5 ITIH4 LEP LGALS9 LILRA5 MFAP5 MPO NHLRC3 NTRK3 ORM1 OSM RARRES2 RETN RTN4R SEMA3F SERPIND1 SERPINF1 SHBG SSC4D STC1 TGFA TNFRSF1A

Column: 12967_2024_5663_MOESM3_ESM.pdf-1-PGLYRP1
Genes (65): ADAM8 BAIAP2 BMP10 BOC C1RL CA14 CANT1 CCL22 CCN5 CD83 CDHR2 CLEC4G CLEC6A COL4A1 COL6A3 COLEC12 CRELD1 CRIP2 DDT DPT DSG2 F7 FCAMR FGA GDF2 GGH GOLM2 GPD1 GUSB IGSF9 IL6 LCAT LCN2 LDLR LGALS1 LILRB4 MMP9 MZB1 NOMO1 NOS3 OXT PAG1 PALM PALM2AKAP2 PGF PLAT PLTP PON3 PZP RBP7 RELT RIDA RNASE1 RNASE4 RNASE6 SFRP1 SIT1 SKAP1 SLC39A5 SNCG TGFBR2 VEGFB VSIG4 VWC2 YAP1

Column: 12967_2024_5663_MOESM3_ESM.pdf-2-IGFBP4
Genes (65): ADAMTS8 ADH4 AHNAK APBB1IP APOA2 BCHE BST2 C1S CA6 CCDC80 CCL16 CD22 CD300C CD300E CD302 CD5 CD74 CFD CFP CNTN1 COL15A1 COL18A1 CREG1 CSF3R CTSO CXCL13 ENPP6 EPHA1 FCN1 FETUB FN1 FRZB GZMA HAVCR1 HSD11B1 HSPB6 HSPG2 IFI30 IGFBP6 IL12B INHBB ITGAV LAIR1 LAMP3 LMNB2 LRIG1 MAD1L1 MMP8 NPC2 PAMR1 PLAUR POLR2F PRAP1 PRCP PTS QPCT SERPINA3 SHISA5 SMAD5 SMOC1 SORD SSC5D TNFRSF4 TREML2 WFIKKN2

Column: 12967_2024_5663_MOESM3_ESM.pdf-3-CA5A
Genes (64): ACVRL1 ADAM12 ADGRG2 ADIPOQ AGRN ANGPTL2 AOC3 AZU1 BPIFA2 BSG CALB2 CCL18 CCL7 CD4 CD59 CD72 CDH17 CNTN4 COCH CSTB CXCL17 DPP6 EFNA1 EFNA4 EGLN1 ELOA F10 FABP3 FCAR FNDC1 GGT1 GLA GSTA1 GSTA3 HJV HNMT IL10RB IL16 KRT18 LGALS3BP LSP1 LTBP3 MEGF9 NCF2 NPPC NT5C1A NT5E OCLN OLR1 PARP1 PCBD1 PLA2G2A PROS1 PRSS8 RBP5 S100A11 SCARB2 SERPINB8 SFRP4 SIGLEC8 SMNDC1 SOST STAB2 TREM2

Column: 12967_2024_5663_MOESM3_ESM.pdf-4-TNFRSF14
Genes (64): ACE2 ADH1B AMY2A BGN BID C19orf12 C1R CALCA CCL20 CD6 CES1 CFHR5 CHRDL1 CNTN5 CPB2 CRHBP CSF3 CST7 CTSD CTSZ DPY30 EFEMP1 FCER2 FCN2 FGR FST FTCD GDF15 GH1 GNLY GPR37 HAVCR2 HYOU1 IDUA IGSF8 IL1RAP KIT LECT2 LRP1 MME MNDA NBL1 NCAM2 NPDC1 NXPH3 PDGFC PI3 PROK1 PRTN3 RBFOX3 REN RNASET2 S100A12 SCLY SELE SERPINA5 TCTN3 THBS4 THY1 TMPRSS5 TNFRSF10A TNFRSF11A UPB1 VNN2

Column: 12967_2024_5663_MOESM3_ESM.pdf-5-SERPING1
Genes (65): ACHE AMY2B ANGPTL4 ANXA2 APLP1 APOM ARSA ART3 BTN3A2 C2 C4BPB C5 CCL21 CD79B CD8A CELA2A COQ7 CRLF1 CTSS CXCL10 CXCL16 DCXR ENTR1 ERBB4 ERI1 FABP6 HHEX HMOX2 IFNLR1 IMMT KLRD1 KRT5 LBR LRCH4 LRP11 MET MSR1 MXRA8 NBN NECTIN2 NPL NUCB2 OGN PHOSPHO1 PILRA PLA2G1B PLG PLIN1 PROC PTP4A3 PXN RET RNF149 RSPO1 S100A13 SETMAR SLITRK1 SPINK2 TALDO1 TNFRSF1B TNFSF14 TXNDC15 WFDC2 XG ZHX2

Column: 12967_2024_5663_MOESM3_ESM.pdf-6-ITGA11
Genes (64): ACY1 ALDH1A1 AMOT APEX1 B2M BACC1 BAG3 BLNK CAPG CCN3 CD27 CD274 CD300LF CD38 CEACAM19 CFHR2 CLEC7A CLSTN2 CST1 DNER ENG GC GFRA3 GHRL HEG1 IGF2R IL18 IL1B KLB LBP LCP1 LPL LRRC25 LRTM2 LYPD3 MCAM NOTCH3 OMD PIK3IP1 PILRB PINLYP PON2 PTGDS RAB6A RBKS RNASE3 RRM2 S100P SCARA5 SCARF2 SERPINA6 SIRPB1 SMOC2 SNRPB2 ST6GAL1 TAFA5 THBD TMSB10 TNFRSF10B TNFRSF9 UMOD USP28 VSNL1 WDR46

Column: 12967_2024_5663_MOESM3_ESM.pdf-7-ISM1
Genes (65): AFM ANG ANXA1 APOD APOL1 ARSB B4GALT1 C7 CCL19 CCL23 CELSR2 CILP CIT CLUL1 CPQ CPXM2 CST5 CTSB DKK3 DNMBP DTNB ENAH ENO3 ERN1 ERP44 FABP2 FABP5 FGFR2 FMNL1 GAPDH GBP1 GCHFR GM2A GPKOW GRN GZMH HAO1 IL32 INPP5D LAMP2 LEPR LTBR MAMDC2 NADK NMNAT1 NRP1 PEAR1 PHLDB1 PREB PSPN PTPRZ1 RASSF2 SCRG1 SEPTIN8 SEZ6L SIGLEC6 SRPX ST3GAL1 TCOF1 THOP1 TIGIT TIMP1 TNFRSF6B TPR VEGFA

Column: 12967_2024_5663_MOESM3_ESM.pdf-8-DNPEP
Genes (63): ADGRF5 BCL2 BECN1 CCL5 CDCP1 CKAP4 CNTN2 CPE CR1 CTHRC1 CWC15 DTYMK EFCAB14 EIF4EBP1 F11R FBLN2 FBP1 FCRL1 FCRL3 FGF23 FGFBP3 GALNT3 GIPC2 GLRX HBEGF HDGFL2 HEPACAM2 HPSE ICAM1 ICAM4 IGSF3 IL7R ITGB7 LY96 LYPD8 MB MYBPC2 OLFM4 PAGR1 PAXX PBXIP1 PCDH9 PEBP1 PENK PSIP1 PSMD9 PSMG3 PTPRF SCPEP1 SEL1L SGSH SH2D1A SORBS1 SPINK6 SRP14 STC2 SUOX TCN1 TGFB1 TIMD4 TNC TNFRSF10C VNN1

Column: 12967_2024_5663_MOESM3_ESM.pdf-9-MRC1
Genes (64): ADAM22 AGXT AHSG AK1 APOA1 ASGR2 AXL C8B C9 CA2 CA9 CASC3 CDH2 CDH6 CNDP1 COMP DUT EDA2R EXTL1 F11 FEN1 FGF5 FUOM GAST GPRC5C HDGF HIP1R HSPA2 IGDCC4 IL13RA1 IL19 ITGBL1 KCTD5 KIRREL2 LTBP2 MEPE NCAN NFKBIE NOS1 NPTX1 NPTXR NUDT5 ODAM PDCD5 PDZK1 PIGR PKD2 PLXDC2 PRG2 PRTG PSG1 SERPINA7 SERPINE1 SIAE SNX15 SPON2 TDP1 TNR TOMM20 TOP2B TP53I3 VASN YOD1 YTHDF3

Column: 12967_2024_5663_MOESM3_ESM.pdf-10-SDC1
Genes (65): ACAA1 ADAMTSL2 AIFM1 APOF ARHGAP1 ARTN ASAH2 ATRAID BAG4 BOLA1 CC2D1A CCER2 CCL14 CCL25 CD46 CLGN COL9A2 CSF2RA CXCL14 DPP4 FAS FCRL5 FGF21 GASK1A GIGYF2 GLO1 HNRNPUL1 HS6ST1 ICOSLG IFNL2 ITGAM KIF1C LILRA2 LPCAT2 MAP1LC3A MDGA1 MEGF10 MFGE8 MMP7 MPRIP MSTN MYH9 NCAM1 NID1 OSCAR PDIA3 PLAU PTPRB PTPRC RBP2 RECK SEZ6 SIGLEC10 SIGLEC7 SNCA SORCS2 THPO TNFRSF13B TNFSF11 TPK1 TPP1 VEGFD WARS1 WASL XCL1

Column: 12967_2024_5663_MOESM3_ESM.pdf-11-SCAMP3
Genes (65): AREG BCAN BNIP3L CA1 CA3 CCL17 CD2AP CD300LG CDH3 CEACAM16 CEBPB CFHR4 CHAC2 CLEC5A CRTAC1 CTRL CTSF DDAH1 DKK4 DNPH1 DTX3 ENPP5 F13B F3 FOLR2 GALNT2 GIMAP8 GRPEL1 HDDC2 IL18BP KDR KHK KLKB1 LILRA6 MAPT MELTF MIA MYOC NCR1 NME3 NRCAM NRN1 NSFL1C PGD PLA2G10 PLA2G7 PPL PRKRA PTX3 QDPR RGMA RPE RPL14 RSPO3 SEMA4D SLC16A1 SLITRK2 TAX1BP1 TIMP3 TNFRSF19 TREH TSPAN1 VAMP5 VGF ZBTB17

Column: 12967_2024_5663_MOESM3_ESM.pdf-12-FGFR4
Genes (64): ACYP1 ADAMTS13 ADAMTS16 AFP APOA4 ARMCX2 BCL2L15 BTN2A1 CAT CCL26 CD36 CD40 CHI3L1 CHRDL2 CLEC11A CRISP3 CSDE1 CTSE DAAM1 DLK1 DLL1 DNAJA4 DNAJB2 DNAJB8 DYNLT1 ECHS1 EEF1D ESYT2 FARSA HAGH HLA-E HMBS HSD17B14 IDO1 IGSF21 IL17RB IL20RA ISLR2 KLF4 LETM1 LRG1 LY9 NACC1 NEFL NFATC3 NIT2 NRTN PAFAH1B3 PAM PNLIP PSME1 SCGB3A2 SSB STX8 TF TFF3 TGOLN2 TIE1 TNFRSF13C TOR1AIP1 TP53BP1 ULBP2 VIT WFIKKN1

Column: 12967_2024_5663_MOESM3_ESM.pdf-13-C1QTNF9
Genes (65): ADAM15 AGER ALPP AMN ANXA3 BLVRB BMPER C1QTNF5 CA12 CBLN4 CD58 CPB1 CPPED1 DCTN6 DMP1 DNAJC9 FLT4 FUS FYB1 GADD45GIP1 GCG GLOD4 HGFAC HSPA1A IGF2BP3 IL13RA2 IL22 IL31RA IL36R IMPACT ITGB1 KLRF1 KYNU LAMA4 LHPP LIFR MAPRE3 MDH1 MMP13 MOG MSLN MTDH MVK MYOM1 NCLN NENF NPY PADI4 PLA2G15 PLSCR3 PSAP PSRC1 SIGLEC1 SLAMF8 SLITRK6 SRPK2 TACSTD2 TFPI TFPI2 TGFBR3 TIGAR TNFRSF12A TRIAP1 WASHC3 WFDC1

Column: 12967_2024_5663_MOESM3_ESM.pdf-14-SWAP70
Genes (65): ADGRD1 AP2B1 APOBR ASPN ATP1B2 ATP6AP2 C9orf40 CAPN3 CARHSP1 CBS CCL27 CCL3 CD164 CDC25A CHGA CLSTN3 CRYBB1 DAPK2 DKK1 DMD DNAJA2 DPEP1 EPCAM EPHB6 ERC2 F2 FCGR2B GBA1 GOT1 ICAM5 IDI2 IGDCC3 IL6R IRAG2 ITGB6 LACRT MCEMP1 MYBPC1 NEDD9 PLXNA4 PPCDC PPP1R12B PPP1R14D PRND PSAPL1 PSMG4 PTPRK RBP1 RCC1 SCG3 SCRIB SDC4 SERPINI2 SOD1 SPON1 TCL1A THRAP3 TIPE2 TMPRSS15 TNF TNXB TRAF3 TRIM58 VWA5A VWF

Column: 12967_2024_5663_MOESM3_ESM.pdf-15-CSPG4
Genes (65): ABL1 ADGRG1 AGRP AHCY AHSP AP3B1 BMP4 CD7 CDH5 CDHR1 CEACAM6 CELA3A CHGB CHL1 ECHDC3 ELN ERCC1 EREG ESM1 FDX1 FSHB GAL GAS6 GFRA2 GSR IGFBPL1 IPCEF1 KLRK1 LEFTY2 LILRB5 LRIG3 LRP2BP LRRC38 LRRC59 MAP2K1 MATN2 MFAP4 MTUS1 MYL4 NAGK NAPRT NDUFA5 NELL1 NTRK2 PDGFB PLIN3 PRAME PTPRS PVR RABGAP1L REG1A SCGN SELENOP SIL1 SLMAP ST13 TANK TBC1D5 TGFBI TMEM25 TNIP1 TXN UHRF2 VWA1 ZNRD2

Column: 12967_2024_5663_MOESM3_ESM.pdf-16-HDAC9
Genes (64): ADAMTSL5 AMIGO2 AMOTL2 ATXN3 CALCOCO2 CD109 CD55 CD5L CD80 CDH23 CEP164 CFC1 CHMP6 CLEC1A CLPP CRELD2 CYB5R2 DBI DDI2 EFHD1 EIF2S2 EIF4G1 ENDOU ERBB2 FAM13A FOLH1 GALNT5 GGT5 GMPR2 GOLGA3 HCLS1 IL17C IL25 IL2RA JAM3 KIF22 LRRFIP1 MYO9B NAGPA NECTIN4 NTF4 OPTC PAEP PF4 PGA4 POLR2A PQBP1 PRDX3 PRUNE2 PSME2 RNASEH2A SCN4B SELPLG SEPTIN7 SERPINF2 STIP1 TNFAIP2 TNFRSF8 TNFSF12 TNFSF13B TRAF3IP2 TXLNA VIM VTI1A

Column: 12967_2024_5663_MOESM3_ESM.pdf-17-ALDH5A1
Genes (65): AAMDC ACP5 ADA2 ADAMTSL4 AKR1C4 ALPI AMDHD2 ARHGEF1 ASAH1 ATG4A ATOX1 CACNB1 CASP1 CD63 CD82 CENPF CEP20 CHIT1 CLEC4C CLNS1A CNP COL1A1 CPA4 CREB3 DNM3 DPP7 DSC2 EIF1AX EIF4B ENPEP ENPP7 EPHA2 EPS8L2 ERMAP FKBP4 FOLR1 GHRHR HMMR INSL5 MAP2 MKI67 MMP12 MUC2 NAMPT NHERF2 NINJ1 NTF3 PDIA4 PNMA1 PRDX6 PTH1R PTN RARRES1 RTBDN SDK2 SHD SLC51B SPAG1 SPART STX7 SULT2A1 SYAP1 TDO2 UBE2L6 VSTM1

Column: 12967_2024_5663_MOESM3_ESM.pdf-18-VTCN1
Genes (63): ACTA2 AIF1 ALDH3A1 B3GAT3 BCR BDNF C1QTNF1 C6orf58 CCN1 CLEC1B CLEC4A CRTAM CTRB1 CTRC CXCL11 DLGAP5 DNAJC6 DTX2 ELAVL4 FCRL6 FES FGF9 FLT1 GAMT GSTM4 HEXIM1 IFT20 IL1A IL31 IL7 KIAA0319 L3HYPDH LGMN LONP1 LRRC37A2 MAN1A2 MECR NFYA PARK7 PCDH1 PCNA PKD1 PPBP PROCR PTGES2 PTRHD1 RBM25 RILP SART1 SATB1 SBSN SDHB SIRPA SIRT1 SOD2 SPRR3 STK11 STXBP1 SYTL4 TBC1D17 THSD1 TXNRD1 ZBP1

Column: 12967_2024_5663_MOESM3_ESM.pdf-19-KAZALD1
Genes (63): AMBN AP1G2 ARHGAP5 ATP1B4 ATP2B4 BACH1 BHMT2 BLMH BMP6 CASP10 CD200 CDC27 CEACAM21 CEACAM5 CEBPA CEP170 CEP43 CHLSN COL4A4 CRISP2 CYTL1 DDR1 DENND2B DHODH DNAJB14 DNAJC21 EPHB4 FLT3 GADD45B GFER IFNGR1 IL12RB1 ILKAP JUN LAP3 LTA4H MATN3 MLN MRI1 NGRN NHERF1 NIT1 PDCD1 PLXNB2 PM20D1 POSTN PRDX2 RABEP1 RALY SELP SERPINH1 SFTPA2 SH3GLB2 SMTN SSNA1 STX4 TBCA TOP1 TTR TXNDC5 UBXN1 VWC2L YJU2

Column: 12967_2024_5663_MOESM3_ESM.pdf-20-C2orf69
Genes (64): AARSD1 ADA ALDH2 ANGPTL7 APP ASS1 CAMSAP1 CCL13 CCN2 CD34 CD70 CEP290 CHCHD6 CLEC12A CLSPN CLTA CNTNAP4 CTF1 DGCR6 EIF5A F12 FKBPL FLI1 FOXO3 GKN1 GPI GRHPR GUK1 HMOX1 HRC HS1BP3 HS6ST2 IQGAP2 IRAK1 ITGB2 ITPR1 LAMTOR5 LY6D LYVE1 MANSC1 MARCO MMP1 NID2 OTOA PALM3 PDGFA PDRG1 PPP1R12A PPP3R1 PRG3 PRKAR2A PRSS2 RAB44 S100G SPINT1 SPRY2 STX5 TIMM10 TMCO5A TMPRSS11D TNFAIP8 VAMP8 VSIG10L WWP2

Column: 12967_2024_5663_MOESM3_ESM.pdf-21-TXNDC9
Genes (65): ABO ABRAXAS2 ACTN2 ADAMTS4 ANGPT2 ANPEP ANXA10 ARG1 ARID4B ATP1B1 AZI2 B4GAT1 BCAM BRK1 CALB1 CAMKK1 CCAR2 CNST CPA1 CPLX2 CSNK2A1 DHRS4L2 DNAJB1 DSCAM FLT3LG GAGE2A GAS2 GGCT GH2 GPC1 GYS1 IFNAR1 IFNGR2 IGBP1 IL4R KLK3 KLK8 LAT LHB MAN2B2 MEP1B MIF MTSS1 MYDGF NAGA NUDT16 OGT OTUD7B PMCH PRDX1 RAB6B RLN2 RWDD1 SAA4 SF3B4 SNAP29 SNX2 SPRR1B STX3 TG TIMP4 TMOD4 VEGFC VSIR XPNPEP2

Column: 12967_2024_5663_MOESM3_ESM.pdf-22-COL5A1
Genes (65): ACE AHNAK2 BEX3 CCNE1 CD28 CDH15 CEMIP2 CORO1A CTBS CXCL6 CXCL9 DCLRE1C DRAXIN DSG3 EHBP1 ESPL1 FXN GBP4 GBP6 GZMB HSDL2 IMPG1 ING1 INSL4 KIAA1549 KLK1 KLRB1 LMNB1 LTB METAP2 MLLT1 MOCS2 MPHOSPH8 MTSS2 NME1 OMG OXCT1 PCDH12 PFDN6 PFKFB2 PGR PODXL PODXL2 PPP1R9B RANBP2 RASGRF1 RBPMS2 SCN3B SERPINB1 SERPINE2 SIRT5 SLAMF6 SLIT2 SMPD1 SPRING1 SUSD2 TARBP2 TBCC THTPA TINAGL1 TLR1 TST USP47 VCAN VPS37A

Column: 12967_2024_5663_MOESM3_ESM.pdf-23-CA7
Genes (65): AMPD3 ANGPTL1 AP3S2 APOB ARNT ATG16L1 BCAT2 BRD1 CCL28 CCN4 CD14 CD244 CD99 CDC42BPB CEP350 CHRM1 CIAPIN1 CLC CTSL DAG1 DCN DFFA EDN1 FAM3C GAD1 GALNT7 GATD3 GRSF1 IKZF2 IL5RA IST1 ITGA6 KAZN LPA MAG MAPK9 MCFD2 MORC3 MTIF3 MYL3 NFKB1 P4HB PCYT2 PDAP1 PDZD2 PTTG1 RAB10 RAPGEF2 RGCC RPS10 S100A4 SCARB1 SCARF1 SCT SFTPA1 TP73 TPSG1 TSC22D1 TUBB3 TXNL1 UNC5D UROS USP25 WFDC12 ZBTB16

Column: 12967_2024_5663_MOESM3_ESM.pdf-24-JMJD1C
Genes (65): ACP1 ANGPT1 ARHGAP45 ATP5IF1 CDH1 CDSN CLEC14A CLEC2L CPTP CSF2RB CXCL3 DGKA DIPK1C ECI2 ECSCR EXOSC10 FCGR3B FNTA FOS GCC1 HMGCL IL13 ITGB5 KCNH2 KDM3A KIRREL1 LTO1 LUZP2 LZTFL1 MAP3K5 NAA80 NFKB2 NLGN2 NPHS2 PAIP2B PIBF1 PKLR PRR4 PSMD1 PTK7 PTPN1 PTPN9 PYY RALB REG3A REST RGMB RNF168 SCGB2A2 SDCCAG8 SH3BP1 SIGLEC5 SMARCA2 SNX9 SSBP1 STX6 TAGLN3 TERF1 TNFRSF17 TTN USP8 VCPKMT VMO1 YWHAQ ZFYVE19

Column: 12967_2024_5663_MOESM3_ESM.pdf-25-GIPR
Genes (65): AFAP1 AK2 ALMS1 AMFR APOC1 ARF6 ATRN BAX BTD CASQ2 CD163 CD3E CDKN1A CLIP2 COX5B CXADR DLG4 DPP10 EGFLAM EIF2AK2 EIF4G3 ENTPD2 FSTL1 GMFG GP1BA GP2 HTR1A ICAM2 IL10RA IL11 IL34 ITGAL LAMA1 LGALS4 LGALS8 LRPAP1 LYPLA2 MAVS MORF4L1 MSMB MYL11 MYO6 NFE2 NPR1 OTUD6B PI16 PON1 PRSS53 QSOX1 RAB27B RNF43 RYR1 SEPTIN3 SERPINB5 SKAP2 SLIRP SMAD1 SNU13 SOX9 SPINT2 SULT1A1 TLR2 VSIG2 XRCC4 ZNF830

Column: 12967_2024_5663_MOESM3_ESM.pdf-26-DCTPP1
Genes (65): ACAN ACTN4 ADGRV1 AKT1S1 ARG2 BLOC1S2 BLOC1S3 CA8 CACNA1C CD160 CD200R1 CEP152 CES2 CETN3 CGA CLEC3B COMMD1 CRACR2A CSH1 CTNNA1 EFNB2 ERP29 FDX2 FGL1 FLRT2 FZD10 GCNT1 GIP GORASP2 GRK5 HGS HSP90B1 IFNG IFNL1 IGFBP3 IGFL4 KLK14 LSM8 NCR3LG1 NOP56 OGFR OPLAH PFDN2 PLEKHO1 PPM1B PPP2R5A PRELP REXO2 RGL2 RNF41 ROBO1 SAMD9L SELL SEMA6C SIGLEC9 SLC27A4 SPARC SPOCK1 SPTLC1 STAT2 STAU1 STX16 TGFB2 UPK3A UROD

Column: 12967_2024_5663_MOESM3_ESM.pdf-27-CRTAP
Genes (65): ADGRE2 AGT AOC1 APOH ARAF ARHGAP30 ASPSCR1 CABP2 CASP9 CCL24 CDC26 CDH22 CEP85 CINP COL2A1 COX6B1 CPOX CTSH DGKZ DIPK2B DNAJB6 EBAG9 EPHA10 EVI2B F2R FOSB GLB1 GPNMB HS3ST3B1 JAM2 KIR3DL2 LACTB2 LAT2 LGALS3 LTA LY75 MMP15 MTHFSD MYH4 NDUFB7 NT5C3A OBP2B PCDH7 PGLYRP4 PHACTR2 PPP1CC PRKAB1 PXDNL ROBO4 SCN2B SEC31A SLC28A1 SNAP25 SPINK4 SSH3 SUMF2 TCL1B TDRKH THBS2 TJP3 TP53INP1 TPD52L2 TSC1 YARS1 ZNF75D

Column: 12967_2024_5663_MOESM3_ESM.pdf-28-FGF19
Genes (65): ACY3 ANXA11 ANXA5 ATP6V1F BIN2 C1QTNF6 C1orf56 CCL2 CCL4 CD48 CLU CMC1 CNTF COL28A1 CUZD1 DXO ECM1 EPHA4 ESAM FCRL2 FHIP2A GABARAPL1 GDNF GJA8 GNAS HNRNPK ICA1 IL15RA IL2RB IL33 IZUMO1 JCHAIN KLK11 KLK13 LARP1 LATS1 M6PR MPI NEDD4L NFAT5 NFX1 NMRK2 NMT1 PCBP2 PDLIM5 PDP1 PPP1R14A RANGAP1 RAP1A ROBO2 RP2 SAFB2 SAT2 SCGB3A1 SEZ6L2 SLC34A3 SMAD3 SMS SORT1 SPTBN2 SYT1 TFF2 VASP ZNF174 ZP4

Column: 12967_2024_5663_MOESM3_ESM.pdf-29-RANBP1
Genes (64): ABHD14B ACP6 AGR2 BPIFB1 C1QL2 CCL8 CD276 CD33 CD3G CDKL5 CDKN2D CETN2 CHM COL24A1 COL3A1 CPA2 CPXM1 CYB5A DCTN1 DCUN1D1 EPHX2 EVPL FAM171A2 FCGR2A FCRLB FOXJ3 FXYD5 GABARAP HNF1A IL22RA1 IL4 INPPL1 ITM2A IVD LAMB1 LILRA3 LRP2 MAMDC4 MMP3 NFATC1 NOTCH2 NUB1 NUBP1 NUDT15 OMP PDE4D PITHD1 PPP1R2 PVALB RBM17 RNASE10 ROR1 RRAS RTN4IP1 SEPTIN9 SERPINA11 SHMT1 SIGLEC15 SPARCL1 SUSD1 TFAP2A TJAP1 TSHB UFD1

Column: 12967_2024_5663_MOESM3_ESM.pdf-30-LRRN1
Genes (63): ADD1 ARL13B CA11 CACNB3 CAPS CCL11 CD86 CIRBP CLPS CLSTN1 CRIPTO DAND5 DYNC1H1 EIF4E ENTPD6 FASLG FGF3 FGF7 FGFBP1 FUT1 GCLM GGACT GLI2 GMPR GNE GNPDA1 GUCY2C HARS1 IL17D ITGAX JPT2 KIR2DS4 L1CAM MARS1 MICALL2 MORN4 MYCBP2 PADI2 PAFAH2 PALLD PBK PDE5A PECAM1 PLPBP PLXNB3 PNLIPRP1 PPIE PPME1 PRL RAB11FIP3 RAB3GAP1 RFC4 S100A16 SERPINA9 STAMBP TEK TK1 TNFSF10 TOP1MT TSPYL1 TWF2 VPS53 WAS

Column: 12967_2024_5663_MOESM3_ESM.pdf-31-SNX5
Genes (64): ACRV1 AKAP12 ARHGAP25 ATP6V1G1 AXIN1 C1QBP CACYBP CADPS CDA CDK5RAP3 CDON CREBZF DDHD2 DHPS DTD1 FGF16 FHIT GID8 GIMAP7 GLP1R GP5 GPIHBP1 GSTP1 HEPH HIP1 HSD17B3 IL1R2 IL21R IL3RA KIR3DL1 KLK10 KYAT1 MFAP3 MPIG6B MRPL46 MTHFD2 MTR NFASC NFU1 NUDC NUMB PARD3 PEPD PMS1 POF1B PRSS22 RASA1 REG1B RLN1 SCGB1A1 SIRT2 SNAP23 SUGP1 SYNGAP1 TGFBR1 TMED4 TPPP3 TSPAN15 TSPAN7 UNC79 VASH1 VIPR1 WASF1 ZPR1

Column: 12967_2024_5663_MOESM3_ESM.pdf-32-ATF2
Genes (65): ACOX1 AIDA ANKRD54 ATXN2L C1orf116 CBLN1 CCS CD164L2 CD3D CD69 CD93 CDH4 CNPY4 COMT CORO6 CTSV DDX25 DDX53 ENSA FKBP14 FOLR3 FOXO1 GLRX5 GPA33 GPHA2 GTPBP2 IGLON5 IL17A LILRA4 LMOD2 LXN MAX MERTK MGMT MILR1 MITD1 MORF4L2 MSRA NRP2 PCSK7 PHYKPL PIK3AP1 PRKAR1A PRKG1 PTH RAB39B RBM19 RBPMS RCOR1 REEP4 RTKN2 SAXO6 SH2B3 SKIC2 TAP1 TET2 TGM2 TMED1 TMEM106A TNFRSF11B TP53 TPRKB WIF1 YY1 ZCCHC8

Column: 12967_2024_5663_MOESM3_ESM.pdf-33-FKBP1B
Genes (65): AIF1L ALCAM ANKRA2 ARB2A ARHGEF12 ART5 ATP6V1G2 BANK1 BCL2L11 BRDT CA4 CD2 CDAN1 CES3 CHAD CIMIP4 CLASP1 COL9A1 CX3CL1 CXCL5 DBN1 DCUN1D2 DDX39A ECE1 EVI5 FADD FAM3B FRMD4B GPR158 HDAC8 HLA-A HMCN2 HMGCS1 IL20 INSR IRAK4 ITGB1BP1 KCNIP4 KLK4 LAIR2 LELP1 LILRB2 LPO LPP LYN MAGEA3 MAP4K5 MESD MINK1 PDXDC1 PLB1 PPM1A PYDC1 REG3G SHPK SLC1A4 SMC3 SNAPIN SNED1 SOX2 STK4 SUSD5 TRPV3 TSPAN8 TTF2

Column: 12967_2024_5663_MOESM3_ESM.pdf-34-LDLRAP1
Genes (65): ACOT13 ANK2 ATP1B3 BAG6 BTLA CASP4 CASP7 CD209 CRADD CRYM CXCL12 CXCL8 DAB2 DBNL DDX1 EDDM3B EDIL3 ENTPD5 ERBIN FAM3D FCER1A FUT8 FZD8 GET3 GLT8D2 GNGT1 GOPC GRIK2 GTF2IRD1 IFIT3 ITIH5 ITPA KLHL41 LIPF LYSMD3 METAP1D MYOM3 NGFR NPHS1 NXPH1 OSMR PACS2 PCDHB15 PCSK9 PDLIM7 PIKFYVE PRSS27 PSMD5 PTPRR RELB RIGI S100A14 SEMA7A SERPINA12 SHC1 SLC13A1 SLC39A14 SPINK1 TACC3 TLR4 TPBGL TRIM25 UGDH UXS1 VAT1

Column: 12967_2024_5663_MOESM3_ESM.pdf-35-PPIB
Genes (65): ABCA2 ACRBP ADGRE1 ATP6V1D ATXN2 BRSK2 BST1 BTC CAMLG CERT1 CGREF1 CLINT1 COPB2 CSNK1D DCDC2C DOC2B DRC8 ESR1 FAP FBN2 FIS1 FKBP7 FUCA1 GRIN2B HLA-DRA HPCAL1 IL2 IL36G ITIH3 KCNC4 KEL KHDC3L KRT14 KRT19 MAP1LC3B2 MED18 MYL1 MZT1 NAAA NECTIN1 NELL2 NUDT10 PDGFRA PER3 PLXDC1 PRKCQ SCIN SERPINB6 SERPINB9 SNX18 SRC STX1B SV2A TAB2 TEF TFF1 TLR3 TMED10 TMEM132A TPSAB1 TRDMT1 TRIM5 TSNAX ZNRF4 ZP3

Column: 12967_2024_5663_MOESM3_ESM.pdf-36-SPINK5
Genes (64): ADAM9 AKR7L BATF C1QA CALCB CHMP1A CNPY2 COPE CRNN DBH DENR DOCK9 DOK1 EIF2AK3 EIF5 FABP1 FABP9 FAM171B FGF12 FGFBP2 GABRA4 GFAP GIT1 GP6 GRP HEBP1 HIF1A ID4 IL5 KLK7 LAYN LYPD1 MAGED1 MANSC4 MCEE MCTS1 MDK MEP1A MMP10 MRPL28 MRPL58 MTPN NDRG1 NPPB NRGN NUP50 OGA PNLIPRP2 PNMA2 PTPN6 PTPRM RAB2B REG4 SAG SEMA3G SERPINC1 SERPINI1 SFTPD TARS1 TBC1D23 TCN2 TIA1 TSLP UPK3BL1

Column: 12967_2024_5663_MOESM3_ESM.pdf-37-HTR1B
Genes (65): ADGRB3 AMIGO1 ANKMY2 ANXA4 B3GNT7 BABAM1 BRD3 BSND CCDC28A CCL15 CCND2 CEP112 CGN CLEC4M CNTNAP2 CRYGD CSRP3 DCTD DDX4 DOK2 DUOX2 DUSP29 ELAC1 ENO2 EPN1 ERVV-1 FGF6 FRMD7 GP1BB GPR101 HBQ1 HBZ IGF1R IKBKG IL20RB IL3 INPP1 ITIH1 KIAA2013 KLK15 LIF LRFN2 MAPK13 MED21 NLGN1 NUDT2 PDE1C PMM2 POMC PRKD2 PRR5 PRTFDC1 RGS10 RILPL2 RIPK4 RRP15 SCP2 SLC12A2 SMAD2 STAM TNFSF8 USO1 VPS4B VSIG10 WNT9A

Column: 12967_2024_5663_MOESM3_ESM.pdf-38-MYOM2
Genes (65): ACADSB ADAM23 ADGRE5 AKT3 ANGPTL3 APOE ARFIP1 ARHGEF10 ARHGEF5 ATP5PO BRME1 CALCOCO1 CASP2 CD84 CDC37 CDK1 CEND1 CNGB3 CSF2 CXCL1 DEFB116 DIABLO DPEP2 DSG4 EGFL7 FKBP5 GAD2 GFRAL GNPDA2 HADH IFIT1 IL10 ITPRIP KIFBP KIR2DL3 KLK6 LYZL2 MASP1 MBL2 METAP1 MINDY1 MUC13 NFIC NPTN PDCD1LG2 PDIA5 PHLDB2 PKN3 PPM1F PSTPIP2 PTPRN2 RGS8 RRM2B SLAMF7 SPRED2 STXBP3 SUMF1 TADA3 TCP11 TRIM40 TXK UBAC1 UBQLN3 UNG VSTM2B

Column: 12967_2024_5663_MOESM3_ESM.pdf-39-BIRC2
Genes (64): ACADM AKR1B1 APPL2 BAMBI CASP8 CD177 CD207 CDNF CEACAM1 CEACAM18 CHP1 CR2 CRH CSF1R DNLZ EDF1 EGF EHD3 EP300 FGF2 GLYR1 GPC5 HYAL1 IL17RA IL2RG IL33R IL6ST INPP5J KRT17 KRT6C MANEAL MAP2K6 MNAT1 MRPS16 MUC16 NAP1L4 NDUFS6 NEXN NRXN3 OFD1 OSTN PCDH17 PFDN4 PGLYRP2 PGM2 PSMA1 RAD51 RNF4 SCRN1 SEMA4C SERPINA4 SH3GL3 SLC4A1 SMPD3 SMPDL3B SPESP1 ST8SIA1 STAT5B TIMM8A TNFSF13 TNNI3 TPM3 TRIM24 XIAP

Column: 12967_2024_5663_MOESM3_ESM.pdf-40-IFNW1
Genes (64): ARID3A ARL2BP BCL2L1 BRD2 CD101 CEACAM20 CPAP CRHR1 CRYBB2 CRYZL1 CSPG5 CST6 CYP24A1 DCC DECR1 DKKL1 DLL4 DUSP3 ENOPH1 FGF20 FMR1 GFOD2 GGA1 GSTT2B HSBP1 IGHMBP2 IL18RAP INSL3 KIAA1549L LAMP1 LEO1 LMOD1 MFAP3L MGLL MMUT MRPL24 MST1 MYH7B MYL6B NCK2 NCS1 OPHN1 PRC1 PTGR1 RAB37 RAD23B RHOC RPGR SAT1 SCN2A SERPINA1 SLURP1 STEAP4 STK24 STOML2 SUSD4 TFRC TMED8 TMPRSS11B TRIM26 UBE2Z VAV3 VPS28 VSTM2L

Column: 12967_2024_5663_MOESM3_ESM.pdf-41-KLRC1
Genes (65): AHSA1 ASRGL1 ATXN10 C2CD2L CA13 CACNA1H CASP3 CCDC134 CCT5 CD248 CD40LG CLEC10A CMIP CRIM1 CTLA4 CYTH3 DARS1 DDA1 DEFB118 DNAJA1 DYNLT3 EDAR EPO EPPK1 GALNT10 GSAP GSN H2AP HRG IDS IL15 KIF20B KIR2DL2 KITLG LAG3 LCN15 LILRB1 LSM1 NDST1 NECAP2 NMI NOTCH1 NPTX2 NXPE4 PCARE PDCD6 PDCL2 PECR PPIF PPT1 PRDX5 PRRT3 RABEPK SCG2 SLA2 SPINK8 SUGT1 TBR1 TNN TPMT TPSD1 TRAF2 TREML1 TRIM21 VCAM1

Column: 12967_2024_5663_MOESM3_ESM.pdf-42-CCDC50
Genes (63): ADCYAP1R1 ADRA2A AGBL2 APRT ATP5F1D BCAT1 BNIP2 BTN1A1 CALY CBX2 CHEK2 CLIC5 COMMD9 CPVL CRKL DCTN2 DNM1 DRG2 EDEM2 EDNRB EGFR ENOX2 EPGN ERBB3 FGD3 FH GBP2 GIPC3 GRAP2 HK2 HRAS HSPB1 HTRA2 IL12RB2 IL24 KLK12 MAPKAPK2 MEGF11 MN1 MRPL52 NEB NEO1 NOS2 OSBPL2 PAK4 PLCB1 PLCB2 PMVK PTEN PTPRH RAB33A RICTOR RNF5 SESTD1 SLK SOD3 SOWAHA TARM1 TIMP2 TYMP UBE2B VTA1 YES1

Column: 12967_2024_5663_MOESM3_ESM.pdf-43-CRX
Genes (65): ACSL1 AKT2 ATF4 BCL7B BHLHE40 BMAL1 C1GALT1C1 CBLIF CD1C CDC123 CEACAM3 CTSC DCBLD2 ELOB ENO1 ENPP2 EPB41L5 GART GATA3 IL17F IL36A IL9 IMPA1 ITGA2 KRT8 LRTM1 LYAR MAEA MANF MUCL3 NARS1 NEK7 NGF NT5C PAPPA PDGFRB PDIA2 PLA2G4A PNPT1 PPY PRKAG3 PSCA PSMC3 RAC3 REPS1 RNF31 RUVBL1 S100A3 SAP18 SCN3A SHH SLAMF1 SLC44A4 SMPDL3A SPINT3 SPP1 TBCB TBL1X TEX101 THAP12 TNPO1 TPPP2 TPT1 TYRO3 WASF3

Column: 12967_2024_5663_MOESM3_ESM.pdf-44-CD226
Genes (19): ADAMTS1 AGR3 AKR1B10 BCL7A BRAP DAPP1 GPR15LG HPGDS ICAM3 IGFBP7 IL1R1 ISM2 ITGB1BP2 NAA10 PBLD RPA2 SH3BGRL2 TNFRSF21 TYRP1

Column: 12967_2024_5663_MOESM3_ESM.pdf-45-Unnamed_0
Genes (43): A1BG ADM APCS ASGR1 BGLAP BPIFB2 CD83 CD99L2 CDHR5 CFB CFH CFI COL6A3 COLEC12 CSF1 CST3 CTSO EPHA1 F9 FABP4 FSTL3 GFRA1 GGH HGF IL18R1 IL1RN INHBB INHBC LEP LGALS9 NHLRC3 NPC2 NTRK3 RARRES2 RELT RNASE6 SEMA3F SERPINF1 STC1 TGFBR2 TNFRSF1A TNFRSF4 VWC2
